Source: Rummagene, which extracts columns of genes from supplementary tables. Genes are given as human symbols even where the study used another organism, and not in the table's order.

Genes (12): KIR2DL1, KIR2DL2, KIR2DL3, KIR2DL4, KIR2DS1, KIR2DS2, KIR2DS3, KIR2DS4, KIR2DS5, KIR3DL1, KIR3DL2, KIR3DS1
Column: fimmu-05-00145.nxml--Unnamed_4
Caption: MHC-I and form contacts to the peptide as well as to the MHC molecule (**1**)  Mouse Ly49 and human KIR receptors for MHC-IKIR2DL4KIR2DS1KIR2DS2KIR2DS3KIR2DS4KIR2DS5KIR3DS1KIR2DL1KIR2DL2KIR2DL3KIR2DL5KIR3DL1KIR3DL2

Paper: PMC3980100
